Paper: PMC12644482
Gene lists read by software from the paper's tables and supplementary files (Rummagene). Names were converted to human gene symbols, whatever the organism studied; row order is not kept.

Column: 41598_2025_25535_MOESM2_ESM.xlsx-Sheet1-Table_S1_Primer_sequences_used_for_qRT-PCR_validation
Genes (7): DBF4, GAPDH, RAB8A, TNFSF10, NDUFB11, CORO1A, ESCO2

Column: 41598_2025_25535_MOESM3_ESM.xlsx-GSE160269-Unnamed_6; 41598_2025_25535_MOESM3_ESM.xlsx-GSE160269-Unnamed_7; 41598_2025_25535_MOESM3_ESM.xlsx-GSE145370-gene; 41598_2025_25535_MOESM3_ESM.xlsx-GSE145370-latest_gene; 41598_2025_25535_MOESM3_ESM.xlsx-OMIX005710-gene; and 1 more
Genes (409): CXCR5, CA2, TRIM22, CTSH, MX2, CTSW, KIAA0319L, RGS2, CUL9, YPEL5, AOAH, JUN, SNX9, TYROBP, TGFB1, LRRN3, TNFRSF4, LAPTM5, STAM, CARD16, LMNA, HLA-DRA, CHST12, SMCO4, TSHZ2, CLSPN, SEPTIN6, GZMB, OAS3, CD247, ERN1, CD38, CTSD, SLC16A3, MT1X, TOX, CHI3L2, CD2, TXK, HAVCR2, PLAAT4, TNFRSF1B, LAT2, LITAF, FURIN, UGP2, ZNF683, EML4, XAF1, BTG2, ASPM, RPL29, S100A4, HPGD, PABPC1, GPR183, KLRB1, CCL20, CD28, LAIR2, BATF, FOXP3, SH2D1A, CEBPD, CTSL, IFI44L, RSAD2, RPS18, SH3TC1, PCLAF, TMEM106C, RBPJ, HMGB1, IGFBP4, EEF1A1, PLSCR1, ANP32B, CD69, RPS27A, ICA1, NFATC1, S1PR1, UHRF1, RTKN2, GNA15, CDC20, NUSAP1, PPIA, IFIT1, HMGN2, FASLG, SRGN, BTLA, LYAR, PDCD1, MX1, CXCR4, TNFSF8, NMB, PKMYT1, SLC2A3, H1-3, CCL4, RPL18A, NME2, RPL11, SLA2, STOM, ITGAE, MAGEH1, GADD45B, PDE4D, TOP2A, CD27, H2AZ1, KIFC1, JAML, KIR2DL4, H2AC14, TXNIP, HLA-DRB5, RORC, NR4A2, CRADD, HSPA6, PERP, SYTL2, FAM3C, EEF1B2, CLDND1, TCF7, KIF22, TANK, THADA, MKI67, DPP4, OASL, DUT, PARP8, S100A6, PKM, UBE2T, CXCL13, MCM3, RHOB, JUNB, TNFRSF18, GIMAP7, TUBA1B, MCM5, NFATC2, LTB, RPS6, IFI6, B3GNT7, NR4A3, TUBB, CCNB2, GZMK, GRAMD1A, BEX3, AHNAK, SESN1, H1-5, RPL10, TUBA4A, HOPX, DNPH1, AQP3, RPLP0, FES, MAF, CMPK2, RPL5, FYB1, TAGAP, H2AX, GALNT2, CIMAP1B, RPS12, RPL32, PGM2L1, CDKN3, ZEB2, TPX2, AHR, RPS10, HSPB1, SLC25A39, XCL2, GZMA, RPL4, PHF19, NKG7, CNIH1, ITM2C, RPL22, ICOS, ZWINT, RPS8, TBC1D4, RPL13, KLRC1, TYMS, RPL14, GYG1, VCAM1, MBP, S100A11, CST7, TNFRSF25, SRRT, TK1, ASF1B, FEN1, IFITM2, PPP1CC, TMPO, CTSB, HTATIP2, RPL3, KLF3, RGCC, FOSB, ISG20, PIK3R1, IL7R, CCL5, DUSP2, SH2D1B, SMC4, S100A10, SERPINH1, CD63, BHLHE40, GDE1, UBE2C, LDLRAD4, RRM2, NR4A1, RPS13, GSTP1, CD4, CCL3, ADGRE5, ENO1, TNFAIP3, NFKBIZ, NEU1, CCR6, OSTF1, TMEM123, KRT81, OAS1, IFNG, GZMH, IFI35, KLRD1, CKS1B, KLRG1, ZBTB16, TPT1, USP18, BAG3, IRF7, IER2, CCNA2, STARD3NL, H4C3, IL2RA, ZC3H12A, SESN3, SPOCK2, RPS4X, AREG, MCM7, LY6E, KLRC3, CD83, LAG3, SELL, RPL9, CKLF, CD5, KRT86, IL32, IFNGR1, IKZF2, HMGB2, GZMM, BIRC5, CAPG, ADAM19, RGS16, CCL4L2, LAYN, NCR3, CD8A, SAT1, IL2RB, HLA-DQA1, RPS14, STING1, CSF1, IFIT3, MAD2L1, RAP1B, HLA-DRB1, TOX2, PLIN2, GIMAP4, CD40LG, FKBP11, GNLY, DHFR, CTLA4, ISG15, GEM, ZFP36, FCER1G, CENPM, RPS3, RPS5, SAMD9L, UCP2, TMIGD2, SLC4A10, CMC1, NFKBIA, PIM1, HERC5, PIM2, NOP53, MGAT4A, FKBP5, RORA, PRF1, IL4I1, LEF1, MT2A, ZNF331, MYADM, SATB1, KLF2, GPR65, CD6, TC2N, RHBDD2, MCM2, PASK, CRTAM, PLPP1, EEF1G, IFITM1, MT1E, H1-4, SLC25A46, PTPN13, TYMP, CENPF, IL6ST, ADGRG3, PTTG1, SYNGR2, NR3C1, H2AZ2, ID2, FTH1, XCL1, GNG4, GLRX, CD8B, GK, IFITM3, STMN1, HMOX1, ZFP36L2, WDR74, RPL30, RNF19A, CCR8, IL1R2, LIMS1, MCM4, FAAH2, RPL19, CCR7, CD55, CXCR6, ALOX5AP, RANBP1, CDK1, PHLDA1, DUSP1, ITM2A, RPL34, CD200, MATK, RPL39, ANXA1, CTSC, FOS, CORO1B, PBXIP1, RPS23, RPS3A, TNF, MT1F, PCNA
